Paper: PMC6288855
Source: Rummagene, which extracts columns of genes from supplementary tables. Genes are given as human symbols even where the study used another organism, and not in the table's order.

Column: 12864_2018_5193_MOESM4_ESM.xlsx-Tab_S4_external_validation-GENE_ENSEMBL_ID; 12864_2018_5193_MOESM4_ESM.xlsx-Tab_S4_external_validation-Symbol
Caption: technologies (including RNA-seq gene expression profiling) and that had survival data for 269 samples [1**4**]  Table S4. Validation of the survival data done in an independent set of samples taken from The Cancer Genome Atlas (TCGA), that included 269 colorectal carcinomas with survival information and RNA-seq global expression profiling. The table includes the KM p-values and HR of the genes that were validated from the top-10 survival marker genes previously found presented in Table 3. Of the top-10 for the case of up-regulation associated with poor survival, 7 were validated (PTPN14, LAMP5, TM4SF1, LCA5, CSGALNACT2, SLC2A3 and GADD45B). Of the top-10 found for down-regulation associated with poor survival, 6 genes were validated (EPHB2, DUS1L, NUAK2, FANCC, MYB and CHDH). (XLSX 51 kb)
Genes (13): GADD45B, TM4SF1, LAMP5, LCA5, FANCC, SLC2A3, EPHB2, NUAK2, CHDH, MYB, CSGALNACT2, DUS1L, PTPN14

Column: 12864_2018_5193_MOESM2_ESM.xlsx-Tab_S2_top100_UP_surv_marker_g-GENE_ENSEMBL_ID
Caption: We carried out a cross-validation of the top-**2**  Table S2. Top-100 best survival marker genes for colorectal cancer (CRC) that are up-regulated when survival is poor and the risk is higher (i.e., HR > 1). This table is an expension of the data in Table 3. The genes were ranked by their KM adjusted p-values and the HR values calculated for the whole dataset (i.e. for all the 1273 samples = all-dt). The stability of each survival marker gene was assessed by cross-validation (100 iterations). The table also includes the number of times that a survival marker was significant in the iterations (N-sinf-in-100i). (XLSX 73 kb)
Genes (99): SCEL, PTPN14, GADD45B, NRP2, NEK7, NID1, CST6, FLNA, ARHGAP29, LEMD1, CYP1B1, CDKN2B, CAPRIN2, NRP1, LRRC8A, PDLIM3, CCN1, MAP4K4, PTPN12, ITGA5, C5AR1, BICD1, AHNAK2, DZIP1, COLEC12, RGCC, LAMC1, SCG2, EMP1, PLN, PRKD1, GEM, POSTN, FN1, AKT3, SLC2A3, MLLT11, CD36, PIM1, ZNF83, FOXC1, VAT1, WWTR1, SERPINE1, MAP1B, LCA5, TNS1, DCBLD2, TPT1, ANXA1, LATS2, CYBRD1, GPX3, LAMA4, ITGB5, NOTCH3, SUGCT, GLRB, TCEAL4, MICU3, RHOD, SIX4, NPR3, BTBD19, PTTG1IP, SCHIP1, PABPC4L, PCSK5, SLC20A1, TAGLN, FABP4, SLIT2, DUSP5, SFRP2, HSPA1A, SRPX, CD59, CSGALNACT2, TM4SF1, MINDY2, THBS2, AKAP12, CAMSAP2, RUNX2, GULP1, UGCG, CALB2, SPARCL1, LAMP5, FRMD6, ABLIM3, KANK4, ARL4C, RABGAP1, TLCD5, SLC35G2, ADAMTS6, HOXB2, RGS2

Column: 12864_2018_5193_MOESM2_ESM.xlsx-Tab_S2_top100_UP_surv_marker_g-GENE_Symbol; 12864_2018_5193_MOESM7_ESM.xlsx-Tab_S7_BetaF_of_risk_predictor-GENE_Symbol
Genes (100): PTPN14, MICU3, SCEL, SFRP2, EMP1, CD59, TLCD5, GLRB, FRMD6, SLIT2, ADAMTS6, RHOD, GADD45B, VAT1, CAPRIN2, NRP2, CDKN2B, BTBD19, SRPX, ABLIM3, ZNF83, PTTG1IP, LAMC1, THBS2, LEMD1, TCEAL4, PDLIM3, LATS2, ARHGAP29, DZIP1, LRRC8A, FN1, PCSK5, CST6, PRKD1, AKT3, PABPC4L, SUGCT, ZNF117, ITGA5, PIM1, ARL4C, FOXC1, NOTCH3, TAGLN, COLEC12, SIX4, UGCG, HSPA1A, RABGAP1, GEM, RUNX2, ITGB5, PLN, LAMA4, NPR3, SLC2A3, SCHIP1, AHNAK2, FABP4, CAMSAP2, RGS2, CYP1B1, SCG2, CALB2, HOXB2, RGCC, CYBRD1, MLLT11, C5AR1, SLC35G2, MINDY2, GULP1, MAP4K4, AKAP12, PTPN12, TM4SF1, GPX3, CCN1, NRP1, POSTN, SLC20A1, SPARCL1, TNS1, CD36, ANXA1, WWTR1, NEK7, BICD1, CSGALNACT2, DUSP5, TPT1, NID1, SERPINE1, MAP1B, LCA5, LAMP5, DCBLD2, KANK4, FLNA

Column: 12864_2018_5193_MOESM1_ESM.xlsx-Tab_S1_phenodata_1273_samples-cms
Caption: As a whole, Table **1**  Table S1. Phenotypic and clinical information about the collection of 1273 colorectal cancer samples that has been integrated in this work. The table includes the IDs of the samples in GEO and all the available data about age, gender, survival time, location of the tumor, degree and TNM staging, presence of mutation in some cancer genes (TP53, KRAS, BRAF), etc. When information was not available for a given sample the table includes NA (not available values). (XLSX 272 kb)
Genes (5): C3, C5, C6, C4A, C2

Column: 12864_2018_5193_MOESM3_ESM.xlsx-Tab_S3_top100_DW_surv_marker_g-GENE_ENSEMBL_ID
Caption: of up-regulation for poor survival, and the other top 100 genes in Additional file **3**  Table S3. Top-100 best survival marker genes for colorectal cancer (CRC) that are down-regulated when survival is poor and the risk is higher (i.e., HR < 1). This table is an expension of the data in Table 3. The genes were ranked by their KM adjusted p-values and the HR values calculated for the whole dataset (i.e. 1273 samples = all-dt). The stability of each survival marker gene was assessed by cross-validation (100 iterations). The table also includes the number of times that a survival marker was significant in the iterations (N-sinf-in-100i). (XLSX 70 kb)
Genes (99): DEPDC5, MAPKAPK3, NPRL2, MRPS7, L3MBTL2, TTC38, MAB21L3, SHQ1, IFRD2, SLC25A10, TIMM13, TRMU, EPHB2, TCHP, LSM7, INTS9, MRPL4, ASRGL1, GALK1, MCCC2, PRMT7, ACO2, TXN2, TMEM177, GCDH, OXNAD1, HNRNPA0, CDC25A, CISH, SDHAF1, POLR1A, MAEA, PIWIL2, MMACHC, IMPA2, CISD3, LIG1, FHDC1, YJU2, SNRNP25, MLEC, TACC3, MYB, DUS3L, AGPAT5, RBM15B, L3MBTL4, RUVBL2, THUMPD3, CENPM, AGMAT, RITA1, DUS1L, LRATD1, SAPCD2, UBIAD1, SAFB, ATP5MC1, FUT6, ATOH1, SACK1F, BEND3, NAT2, TCF20, QTRT1, SFXN4, CDX1, NCAPD2, RPP14, ALKBH7, BID, TUSC2, MCAT, SOCS1, ZBED3, TIMM50, LARS2, ANKS4B, NOL9, CHDH, SWSAP1, TPMT, GMNN, FANCC, FARSA, SH3RF2, HACL2, COPE, SNRPA, ETS2, APEH, NUAK2, CASP1, FITM2, FOXD2, HADH, COA7, SLC39A8, GAR1

Column: 12864_2018_5193_MOESM3_ESM.xlsx-Tab_S3_top100_DW_surv_marker_g-GENE_Symbol
Genes (100): TXN2, POLR1A, NAT2, MLEC, AGMAT, CENPM, MRPS7, ETS2, ANKS4B, CDX1, MMACHC, TACC3, L3MBTL4, TIMM13, NCAPD2, BEND3, DEPDC5, HNRNPA0, RUVBL2, INTS9, OXNAD1, IFRD2, TIMM50, PRMT7, SACK1F, COA7, CASP1, ASRGL1, DUS1L, SNRPA, SDHAF1, DUS3L, FUT6, LIG1, CHDH, FOXD2, TTC38, EPHB2, SHQ1, MYB, FANCC, MAB21L3, SLC39A8, MCAT, TPMT, APEH, TRMU, NOL9, IMPA2, SAFB, SFXN4, FARSA, SH3RF2, BID, RITA1, ATP5MC1, FITM2, TUSC2, MAPKAPK3, MAEA, YJU2, ACO2, GCDH, SLC25A10, FHDC1, UBIAD1, LARS2, L3MBTL2, ATOH1, SAPCD2, MRPL4, CISH, SNRNP25, CISD3, SOCS1, GAR1, ALKBH7, MCCC2, COPE, THUMPD3, PIWIL2, QTRT1, RBM15B, TCF20, RPP14, TCHP, ACTL10, TMEM177, HADH, NPRL2, AGPAT5, GALK1, ZBED3, LRATD1, LSM7, CDC25A, HACL2, SWSAP1, NUAK2, GMNN

Column: 12864_2018_Article_5193.nxml--GENE_ENSEMBL_ID; 12864_2018_Article_5193.nxml--GENE_Symbol
Caption: A short view of these data is shown in Table **3**  Genes selected as top-50 best survival markers of colorectal cancer (CRC)DCBLD2PTPN14LAMP5TM4SF1NPR3LEMD1LCA5CSGALNACT2SLC2A3GADD45BSCELSIX4AKAP12COLEC12PDLIM3ITGB5GULP1SCG2AHNAK2CYP1B1PRKD1SPARCL1CDKN2BMLLT11CD36EPHB2DUS1LNUAK2FANCCCISD3TIMM13AGMATMYBCHDHFHDC1ZBED3NOL9GAR1FAM83FTXN2GALK1MLECMAPKAPK3CASP1MCCC2BEND3CISHLARS2CDC25AL3MBTL4
Genes (50): NPR3, CD36, GULP1, NOL9, L3MBTL4, LARS2, PDLIM3, TM4SF1, PRKD1, SIX4, TXN2, GALK1, SLC2A3, CISH, CDKN2B, MAPKAPK3, BEND3, MCCC2, DUS1L, SACK1F, GAR1, CYP1B1, AKAP12, EPHB2, MLEC, AHNAK2, MLLT11, CHDH, NUAK2, LEMD1, SCEL, GADD45B, LCA5, SPARCL1, ZBED3, AGMAT, MYB, CASP1, CISD3, CDC25A, TIMM13, CSGALNACT2, COLEC12, SCG2, FHDC1, FANCC, LAMP5, PTPN14, ITGB5, DCBLD2
